Paper: PMC7528227
Gene lists read by software from the paper's tables and supplementary files (Rummagene). Names were converted to human gene symbols, whatever the organism studied; row order is not kept.

Column: 12885_2020_7445_MOESM6_ESM.docx-0-2
Caption: at each AF at 20 ng sample input amount (Table 3 and Supplementary Table **S3**)  Additional file 6: Supplementary Table S3. Avenio Surveillance ctDNA kit sensitivity (SNV/INDEL)
Genes (11): CTNNB1, ERBB2, APC, EGFR, BRAF, TP53, PDGFRA, KIT, PIK3CA, KRAS, RET

Column: 12885_2020_Article_7445.nxml--Gene_Name
Caption: precision sample was subjected to three library preparations, sequencing runs, and data analyses (Table **7**)  Avenio Expanded ctDNA analysis kit precision5% ref. stdNRASKRASPIK3CAEGFR1% ref. std0.5% ref. std0.1% ref. stdWT ref. stdPlasmaPMS2VHLALKKITAllKDR
Genes (10): PMS2, ALK, PDGFRA, FGFR2, PTCH1, NTRK1, CSF1R, BRCA2, FGFR3, BRCA1

Column: 12885_2020_Article_7445.nxml--Gene
Genes (5): KRAS, PTEN, DDR2, TP53, PIK3CA

Column: 12885_2020_Article_7445.nxml--Sample_Name
Genes (9): PMS2, PIK3CA, VHL, EGFR, ALK, KRAS, NRAS, KDR, KIT

Column: 12885_2020_7445_MOESM5_ESM.docx-0-Unnamed_2
Caption: (28 variants at each AF) with 15 ng input (Table 3 and Supplementary Table **S2**)  Additional file 5: Supplementary Table S2. AVENIO Expanded ctDNA analysis kit sensitivity (SNV/INDEL)
Genes (14): MTOR, PTCH1, CSF1R, PMS2, PDGFRA, NRAS, GNAQ, FGFR3, ALK, NTRK1, EGFR, FGFR2, BRCA2, BRCA1

Column: 12885_2020_7445_MOESM7_ESM.docx-0-
Caption: well characterized reference standards and four blended human normal plasma samples (236 variants across 1**4**)  Additional file 7: Supplementary Table S4. Avenio Targeted ctDNA kit sensitivity (SNV/INDEL)
Genes (7): EGFR, ALK, KRAS, BRAF, ERBB2, KIT, NRAS
